Gene lists read by software from the paper's tables and supplementary files (Rummagene). Names were converted to human gene symbols, whatever the organism studied; row order is not kept.

Genes (39): A4GALT ADGRA3 CCNH CHD7 CNNM4 CTSL DCAF5 EXOSC7 FAM117A GLUL GPI GRK2 HAUS4 HDGF IGSF8 JMJD1C KLHL20 LARP1B LRBA LRP8 MCM2 MRPS6 MTPAP NSMAF NUDT14 PIAS4 RIPPLY3 SGK1 SKIL SNX19 SPIDR SVEP1 TASOR TCEANC2 THAP3 TPK1 TUG1 VAV3 ZNF148
Column: 12967_2025_6273_MOESM1_ESM.docx-3-Gene_Name

Genes (67): ABCA12 ABRAXAS1 ACER2 ADAMTS7 ANK1 APBA1 ASTN2 BICRA BTG2 CDC42BPG CDK19 CDKN1A CRACDL CYFIP2 CYGB DDB2 DGKA DNAI3 DOCK8 DPYSL4 DSC3 E2F2 EDA2R ENTPD5 FAHD2B FAM168A FAM222A FAS FDXR GABBR1 GADD45GIP1 GRIP2 H1-6 HES2 INPP5D INSYN2A KANK3 KMT2C MAP6D1 MDGA1 MDM2 NANOS1 NLRP1 NRARP NTN1 PGF PLXNB3 POFUT4 PPP1R26 RGMA RTL5 RTN4RL1 SESN1 SLC52A1 SLC60A1 SMAD4 SPATA18 SULF2 TGFB1 TIGAR TP53INP1 TRIAP1 TRIML2 VEGFA ZGRF1 ZMAT3 ZNF423
Column: 12967_2025_6273_MOESM1_ESM.docx-4-Gene_Name; 12967_2025_6273_MOESM1_ESM.docx-4-Gene_ID

Paper: PMC11866594
